Paper: PMC6169740
Gene lists read by software from the paper's tables and supplementary files (Rummagene). Names were converted to human gene symbols, whatever the organism studied; row order is not kept.

Column: NIHMS78088-supplement-Supplementary_Table_1.xlsx-72target_genes_clonal_haemato-Unnamed_3
Caption: sequences of blood samples from 279 individuals with breast cancer (mean sequencing coverage 32-fold; **Supplementary Table 1**)
Genes (71): ASXL1 BCL11B BCOR BCORL1 BIRC3 BRAF BRCC3 CARD11 CBL CD58 CD79B CNOT3 CREBBP CUX1 DDX3X DNMT3A EP300 ETV6 EZH2 FBXW7 FLT3 FOXP1 GNAS GNB1 H1-2 IDH1 IDH2 IKZF1 JAK2 JAK3 JARID2 KDM6A KIT KLHL6 KRAS LUC7L2 MPL MYD88 NOTCH1 NOTCH2 NRAS PDSS2 PHF6 PIK3CA PRDM1 PRPF40B PTPN11 RAD21 RIT1 RPS15 SETD2 SETDB1 SF1 SF3A1 SF3B1 SMC1A SMC3 SRSF2 STAG1 STAG2 STAT3 SUZ12 TBL1XR1 TENT5C TET1 TET2 TNFAIP3 TNFRSF14 TP53 U2AF1 ZRSR2
